Paper: PMC5707054
Gene lists read by software from the paper's tables and supplementary files (Rummagene). Names were converted to human gene symbols, whatever the organism studied; row order is not kept.

Column: oncotarget-08-95704.nxml--Uniprot_Gene_name
Caption: couple of samples. The distribution of genome alignment counts was showed in Supplementary Figure **1**  The list of differentially expressed circRNAsSNX27MED13LMDM2PAN3GPBP1L1VRK1BCL11BGABPB1ETFABRIP1MED13MYO9BCBFA2T2SOGA1AURKAHAT1OLA1XPO1TRNT1TMEM181PHIPPUS7BBS9GAPVD1UHRF2FAM120A
Genes (26): ETFA, XPO1, BBS9, VRK1, PAN3, GABPB1, TRNT1, HAT1, PHIP, MED13L, TMEM181, AURKA, BRIP1, BCL11B, MDM2, MED13, CBFA2T2, MYO9B, UHRF2, FAM120A, SNX27, PUS7, MTCL2, GAPVD1, OLA1, GPBP1L1
